Gene lists read by software from the paper's tables and supplementary files (Rummagene). Names were converted to human gene symbols, whatever the organism studied; row order is not kept.

Genes (693): KCNE3, BMP2K, GPR55, DCK, ADGRG1, ACVR1, MYLK4, TRPM7, ATR, CNGB1, KCNMB3, GPR19, IKBKE, MAPK9, CSF1R, CAMK2G, TRPV1, KCNK6, KCNS1, FLT4, HCAR3, TAOK1, ADCK5, CSNK1G2, AK3, MLC1, CLK2, TMC8, FN3K, GPR174, TRIB3, STK35, EPHB6, MARK3, ITPR3, CCR5, PRKCI, P2RX7, C3AR1, FFAR3, LPAR2, PANK2, MAP3K10, CHRNG, FZD1, BRAF, GRK6, ARAF, ULK3, TSSK3, CYSLTR1, OXSR1, GPER1, FPR2, PIP4K2C, MAP3K4, PIP5K1B, CDK5, CXCR1, CDK11A, PHKG1, PANX1, PDGFRB, MAP3K13, CDKL1, PRAG1, MAP2K3, ADORA2A, PRKD3, P2RX4, ALPK3, TNIK, TRPM4, KCNAB2, MC1R, MAP3K6, WHR1, CLK3, ADORA3, TSSK4, KCNC4, NEK9, PIEZO1, NEK6, VRK2, CLIC3, NEK7, KCNJ15, HK1, STK3, KCNK7, PRKAG1, PIM2, KCNH7, VIPR1, TRIB2, NRBP1, CDK18, CSNK1A1, MAP4K4, PIK3C2B, ROCK2, TRIO, GIPR, MAPK8, CX3CR1, CDK2, XCR1, NME6, SSTR3, CACNG8, DSTYK, MAP2K1, CATSPER1, CMKLR1, TTBK2, CLCN6, PDPK1, CLCN7, TAS1R3, EPHB4, PTGIR, CHRNB2, TESK2, CSNK2B, RPS6KA5, EPHA1, LYN, KCNK13, FES, BRSK2, CLCC1, GPR153, MAP3K1, ETNK1, ADGRE3, ACVR2A, STK26, PEAK1, LPAR5, CKB, CHRNA10, F2RL2, MAP2K4, PRKCH, PLK3, PTK2, RPS6KA2, STRADA, TRPM6, PRKACA, TSSK6, KCND1, DYRK1B, PKN1, HK3, RIPK2, UCKL1, PHKG2, PDK1, PRP4K, GPR162, AURKA, GUK1, DGKH, PIK3C2A, CSNK1G1, TTN, SIK3, TNK1, CXCR3, ABL1, FPR3, TAOK2, PIP5K1C, PIK3CG, TMC4, MAPK1, F2RL3, CCR10, PKM, PRKCD, KCNC3, PIK3CD, NMUR1, ADGRL1, MASTL, PTGDR2, PANX2, BRSK1, DAPK3, SCYL2, DGKQ, CACNA1H, CHKA, GPHRA, IPMK, PIP5K1A, VRK3, NADK, PKMYT1, PKN2, ADGRB1, TRIB1, CHKB, OBSCN, SCYL1, SNRK, ZACN, TBXA2R, CDK19, ULK1, DAPK1, CDK9, C5AR2, PIK3CA, TAF1, TLK2, CDC42BPG, FASTK, GPR35, CCR4, EPHB2, MINK1, SGK3, GALK2, CDC42BPB, MAP4K1, GPR107, MAP3K9, CCR2, PINK1, BMX, MAP2K5, P2RY2, S1PR4, NAGK, FN3KRP, TTYH3, IRAK4, RPS6KA1, CLCN4, P2RY6, CACNB2, TRPM2, PIKFYVE, SPEG, IP6K2, PRKCQ, STK25, ADGRG5, IDNK, PIK3CB, NME1, TBCK, IRAK3, CNGA4, PRKCA, ACVR1B, NUAK2, JAK2, CLK1, SLK, CHRNE, CDKL5, GRIN3B, EIF2AK1, NME3, PIP4K2B, GPR146, CAMK4, GSK3A, PTGER2, PTK2B, LATS2, MAP3K3, DYRK1A, KCNMB1, ADGRE1, GRK3, PRKAA1, ADK, BMPR2, STK10, PRKD2, CDK10, GUCY2D, CLCN2, GSK3B, PHKA2, RYR1, PIK3R4, PRKAB1, ATM, MERTK, CSK, PIM3, PDK2, MTOR, TRPV2, ADGRE2, GRK5, CLIC2, OPRL1, NRBP2, SLC26A1, NEK4, GPR132, GPR18, CMPK1, PRKDC, PFKL, LIMK1, FXYD6, MAP3K11, GPR68, P2RX5, EIF2AK2, CALHM6, CXCR2, MAPK6, MAPK14, CAMKK1, LMTK2, CMPK2, CHRNB1, CCR1, TGFBR1, RIOK2, TYK2, CASK, TMEM38A, TPRA1, AKT2, CCRL2, KCNJ2, NME2, CALHM2, MARK4, FFAR2, GPR183, EPHB3, CDKL3, TNK2, CHUK, MAPK11, LCK, PRKCZ, IKBKG, TMEM63B, CELSR3, MAPKAPK5, GPR42, MAPKAPK3, SPHK2, ILK, FPR1, DYRK4, UHMK1, CACNA1I, PAK4, PKD2, ULK2, PRPS2, KCNG2, TPCN2, KCNA3, GPHRB, MLKL, CAMK1D, RIOK1, SIK1, NEK1, GALK1, ADGRA2, DAPK2, ITPK1, C5AR1, KCNN4, ASIC3, CHRNA2, HCN2, PASK, LATS1, CACNB1, CLK4, NLK, CCR6, BEST1, AKT1, MATK, PI4K2A, CACNA2D2, TXK, PFKP, ZAP70, MAPK3, TEC, PRPS1, P2RY10, HK2, GPR157, SRPK2, PDK3, PFKFB2, P2RY8, IP6K1, DDR1, MAPK7, PRKRA, MAST4, PI4KA, CDK17, LGR6, LTK, GPBAR1, MAP3K2, RPS6KA3, LRRK2, TBK1, LPAR1, LTB4R2, DGKA, ABL2, MYLK, TMC6, PDXK, IGF1R, KCNMA1, FLT3, LTB4R, CSNK2A3, BCKDK, FGFR1, SBK1, RPS6KC1, MCU, WNK1, PCK2, SGK1, CXCR5, ADCK2, ITPKC, LMTK1, PRKX, RIOK3, CELSR1, PAN3, KSR1, CERK, CAMK1, STK38, PANK4, TMEM63C, CAMKK2, DMPK, SIK2, NMRK1, RPS6KB2, EPHB1, MAP3K20, LIMK2, OXER1, MARK2, MAP4K2, MAP3K5, CDK6, PTGER4, SLC26A6, UCK2, ACVRL1, PRKACB, CDK4, ERN1, CSNK1G3, OR2W3, MAP3K14, STK40, CDK11B, ADPGK, FGR, PAK2, CDK16, ADGRG3, TTYH2, LPAR6, ADORA2B, GPR160, P2RY13, CDK14, KCNE1, ADGRE5, MAP2K7, CAMK2D, STK17B, MKNK1, CSNK1E, P2RY14, TPCN1, TRPV4, GK, ORAI1, GLYCTK, EIF2AK4, KCNAB3, TPK1, GRIN2D, GUCY2C, TGFBR2, TK1, CACNA1A, CDK13, AK6, GPR37L1, PSKH1, SCNN1D, ADRB2, CSNK2A1, MAP4K5, TP53RK, GPR141, CSNK1D, F2R, STK39, STK38L, AK9, KISS1R, RNASEL, SPHK1, KCNQ1, GABRR2, CNR2, NTSR1, CYBB, KCNG1, TAB1, MCOLN1, RSKR, S1PR3, MVK, LRRK1, IRAK1, PIK3C3, DTYMK, ALPK1, INSR, HRH2, MAP2K6, CLIC4, SMG1, EEF2K, S1PR1, CACNB3, SRC, MAPKAPK2, TMC5, PFKFB3, MAK, AAK1, FXYD5, GPR84, GPR27, CDK7, NEK8, UCK1, SHPK, HCAR2, S1PR5, SYK, CDC42BPA, HIPK1, PKN3, PI4KB, RPS6KA4, FGGY, STK36, CSNK2A2, CHEK2, PTK6, AK2, GPR171, RPS6KB1, OPN3, PDK4, SCYL3, GABBR1, F2RL1, CDK12, CLCN5, MAP3K12, KCNIP2, TESK1, HVCN1, MAP3K7, STK11, HIPK3, GPR137, EFNA1, BTK, PFKM, PIK3R1, STK24, MAP3K8, PXK, KHK, STRADB, DYRK3, CACNA1E, SRPK1, PIM1, STK16, ITPKB, AK1, SCN9A, DGUOK, CXCR6, P2RX1, IRAK2, STK4, CCR3, CACNA2D4, PRKCB, PANK3, DYRK2, PAK1, NME4, CCR7, GPR65, FYN, TMEM63A, ERBB2, PTGDR, ACKR1, PTAFR, GK5, RIPK3, MAST2, P2RY11, PLK1, GPR25, ITK, MKNK2, MCOLN2, MAST3, TAS2R40, COQ8B, BLK, PGK1, RYK, LMTK3, JAK1, RIPK1, KCNAB1, JAK3, ANO6, DRD4, VRK1, PIP4K2A, CDK8, AURKB, SCN1B, EIF2AK3, AKT3, CSNK1A1L, TK2, KCNH2, CDK3, HCK, ITPR1, S1PR2, COQ8A, FZD2, TAOK3, IKBKB, ROCK1, KCNH3, CXCR4, MAPK13, CLCN3, PRKCE, ADCK1, RAF1, MAP2K2, TLK1, PKD1L1, HIPK2, GRK2, FZD5, STK17A, CLIC1, GAK, STK32C, ITPR2
Column: Table1.xlsx-S10_E6-Symbol

Genes (643): GPR160, MAPK11, PTGER4, STK3, KCNK7, GK, CHRNG, GPR107, MAPKAPK5, CDKL3, RPS6KC1, SCYL2, PAK4, KCNC4, PTK2B, CLK3, GAK, KCNN4, MAP3K13, PIKFYVE, PTGDR2, SCYL3, PTGER2, DMPK, TMC5, P2RY10, P2RX7, KCNH3, ITPKC, UHMK1, GPR68, RYR1, CDK11B, RPS6KA3, TGFBR2, CXCR2, MTOR, GPR65, GALK1, DTYMK, MAP2K4, LIMK1, GPR42, BMP2K, ORAI1, MAST4, KCNE1, OPN3, FZD1, NUAK2, PRKAA1, KCNG2, TRIB2, PIK3C2B, CDK2, FASTK, GPR153, S1PR2, CLCN7, MARK4, MAPK7, TSSK3, PDXK, MAP2K5, CDK9, TPK1, PTK6, ADGRE2, CHRNE, CSNK1G2, IPMK, GABRR2, CSNK1A1, EPHB1, CACNA1I, RIPK1, EPHB6, OBSCN, PIK3CD, TYK2, ULK1, NMUR1, MARK2, MC1R, RPS6KA1, TAB1, CMPK1, STK17A, KCNC3, FGR, CACNA1A, IP6K2, RIOK2, P2RX5, WNK1, PSKH1, MARK3, ACVR1B, ADCK2, LMTK2, TMEM38A, ATR, SCNN1D, MAP3K4, PHKA2, DAPK3, HVCN1, GSK3B, ACVRL1, LCK, SPHK1, LATS2, NEK9, GPR37L1, CLCC1, TRPM4, TMC4, SCN9A, EPHB4, TAOK3, TAS1R3, PIK3R4, MAP3K7, CCR2, BMX, PIM1, PKN3, CDK14, PHKG2, GRK2, PASK, PANK4, CDK16, GIPR, STK10, PDK2, DGKQ, GPR132, SLK, GRIN3B, PGK1, GALK2, HCAR3, PRKACB, ASIC3, ANO6, MAST2, IKBKG, MAK, PRKCE, NME4, CCR1, RAF1, PFKL, BCKDK, P2RY2, CDK10, DYRK4, CACNA1E, PI4K2A, TPCN2, GLYCTK, HK2, PKM, LTK, STK38, GRK6, CSNK1A1L, P2RY14, STK38L, RIOK3, IRAK2, FES, ADGRE5, STK26, CNR2, ULK2, MAP4K4, MASTL, EIF2AK4, TRPM2, BRSK2, PIK3R1, PAK2, MVK, PKN1, DSTYK, CLIC1, LRRK2, PDK1, GPR27, TAOK1, P2RX1, NME3, CAMK2D, PLK1, MKNK2, AKT2, CDC42BPG, ADK, WHR1, MCOLN1, IP6K1, PEAK1, BRAF, PANK2, RPS6KA5, CHRNB2, KCNE3, ADCK5, CHKA, RPS6KA4, CAMKK1, NRBP1, CLK4, ABL2, TK2, PIP5K1C, CCR7, HIPK3, HIPK2, SMG1, TRIB1, CAMKK2, STRADB, CMPK2, FFAR2, NME6, PKN2, CDK8, SSTR3, CDK6, TGFBR1, JAK1, NTSR1, FYN, CHRNA2, SIK3, JAK3, CLCN3, CASK, ZACN, CYSLTR1, EIF2AK2, CDK18, FGGY, TP53RK, BLK, NME2, TSSK6, PIM3, LMTK3, SPEG, ACKR1, NEK4, PRKCZ, PANK3, PRKAB1, PRAG1, CCR4, ADGRL1, KCNMB1, CSNK1G1, MAPK9, MAP2K3, PRKCB, ADGRG3, KCNMA1, TXK, GPHRA, IGF1R, ACVR1, CMKLR1, ADGRG5, STRADA, GPHRB, NMRK1, AKT1, SLC26A6, FZD5, FN3KRP, IRAK4, MAP3K3, CHUK, KCND1, HK1, PIM2, MERTK, LTB4R, GPR84, C3AR1, SCN1B, BMPR2, HK3, PLK3, DDR1, ETNK1, CDK19, CDKL5, F2R, STK11, ULK3, ARAF, S1PR1, TBK1, KCNQ1, TNK2, GPR183, CDK5, DYRK1B, MLKL, ADGRE1, CDK7, ALPK1, KCNK6, CDKL1, PRKCQ, GPR19, MAP4K2, MAP3K1, MATK, MAP3K8, ADGRA2, GABBR1, PRPS1, C5AR1, NEK8, CSF1R, MAPKAPK2, PTAFR, TRIB3, MAP4K5, IDNK, KCNH2, EEF2K, SGK1, STK24, CXCR5, SRPK2, CSNK2A2, CXCR3, TRIO, CATSPER1, ADPGK, ITPKB, MAP3K11, PFKP, RYK, CLK1, SGK3, CCRL2, GPR171, ITPK1, IRAK1, DAPK2, TRPV2, RSKR, TPRA1, DYRK2, LYN, RIOK1, P2RY11, OXER1, NRBP2, PFKM, TRPM7, MAP3K20, UCK1, STK16, MAP2K6, TLK2, GPR18, HCAR2, IKBKB, TBCK, TMEM63C, SHPK, FFAR3, VRK1, LPAR2, TRPM6, PANX2, S1PR4, FGFR1, TRPV4, MYLK, ITK, CACNB3, DYRK1A, RPS6KA2, CDK12, CSNK2A1, RIPK3, SBK1, UCKL1, CDK13, MAP2K7, MCOLN2, NME1, ATM, PFKFB2, KCNAB1, PDK4, PXK, ADGRE3, CALHM2, RIPK2, MLC1, PIP4K2C, CSNK1E, AK9, PKMYT1, GPER1, AURKB, P2RY13, TNK1, SRC, TAF1, KCNJ2, GPR162, JAK2, ADCK1, MAP2K1, CSK, MAP3K6, BEST1, CSNK1D, GRK5, MAPK3, STK17B, KCNMB3, CLCN5, STK4, TRPV1, HRH2, PANX1, TTYH3, TMC6, TAOK2, TK1, MAP2K2, PRKX, MAPKAPK3, ZAP70, RPS6KB2, CACNA2D2, FXYD6, PDPK1, TTYH2, TAS2R40, STK32C, PIK3CB, PIK3C2A, EIF2AK1, ADORA2A, MAP3K12, CAMK1D, PIK3CA, LRRK1, STK36, S1PR3, CLCN6, AK3, C5AR2, PIP4K2A, ROCK1, PRKCA, PTGDR, NLK, MINK1, STK39, GRK3, CCR3, HCK, CDK17, CACNB1, IRAK3, PIP5K1B, ERBB2, ITPR3, LGR6, PRKCH, PRKD3, CDK4, AAK1, TLK1, SRPK1, PI4KB, PIK3CG, DRD4, CSNK2A3, NAGK, AK1, KHK, PRPS2, MAPK6, CXCR4, GPR157, TESK1, MAST3, AK2, CYBB, DAPK1, TMEM63B, GPBAR1, KCNJ15, CALHM6, PCK2, SYK, ALPK3, CLK2, CACNG8, KCNAB3, FPR2, TNIK, SIK2, NEK7, GPR141, AURKA, BTK, P2RX4, FPR1, VRK2, GUK1, MAP3K14, MAP3K2, FXYD5, DGUOK, TPCN1, VIPR1, CERK, PDK3, ROCK2, PHKG1, STK40, ILK, KCNH7, TSSK4, ITPR2, GPR55, CCR5, PIP4K2B, TBXA2R, F2RL1, ADGRG1, INSR, GK5, PRKRA, CHRNA10, EPHA1, PIEZO1, COQ8B, LIMK2, OPRL1, TMEM63A, VRK3, MAPK1, RNASEL, PRKCD, P2RY8, HIPK1, GPR35, PAK1, LATS1, CDK3, DCK, PRKAG1, GSK3A, ITPR1, LTB4R2, MAP3K10, KCNS1, GPR137, MAP4K1, PRKDC, MCU, MAPK13, TMC8, SNRK, MKNK1, PRKACA, PIK3C3, CSNK2B, ABL1, PIP5K1A, CHKB, MAP3K5, CLIC4, STK35, PAN3, OXSR1, ERN1, TTN, SPHK2, EPHB2, CNGA4, UCK2, CSNK1G3, TTBK2, KCNA3, MYLK4, ADRB2, RPS6KB1, CHRNB1, MAPK14, PINK1, CLIC3, LMTK1, PRP4K, OR2W3, FLT3, FPR3, PTGIR, CACNA2D4, LPAR6, CDK11A, PI4KA, FZD2, IKBKE, NADK, SCYL1, KCNAB2, P2RY6, TESK2, CAMK4, PRKD2, COQ8A, S1PR5, CKB, GPR146, CAMK1, CAMK2G, CDC42BPB, DGKA, PFKFB3, CXCR1, LPAR5, NEK6, STK25, CX3CR1, FN3K, KSR1, CLCN4
Column: Table1.xlsx-S10_E7-Symbol

Genes (557): CLIC3, RIPK1, SLK, KCNQ2, PI4KA, PRKAB1, CELSR1, TBCK, MATK, MKNK1, P2RY6, CDKL5, PRKAA1, FGR, CSNK1D, S1PR3, PFKFB3, HTR7, MAP3K10, MAPK14, MARK2, PLK1, MAP2K5, SGK1, GPRC5C, MAP4K2, CACNA1A, RIOK3, EIF2AK4, TGFBR2, KCNT1, MAP3K9, AKT2, CDK8, FGGY, GPR107, KCNA6, PANK2, STK4, CDK13, TESK1, P2RY2, ETNK2, CDK9, KCNK6, STRADB, CAMK1D, IRAK1, GLP2R, ULK1, GPR88, CMPK2, LTB4R, GPR19, PTK2B, MAPKAPK2, CAMK2D, TAOK2, PDXK, CDK16, HIPK1, TMEM38B, RPS6KB2, VRK2, LMTK2, EPHB4, PFKP, BCKDK, S1PR4, SCYL3, STK16, WNK2, LTK, RAF1, KCNN4, GAK, CSNK1A1, SIK1, PRKDC, GPHRB, ITPKA, PRPS1, TNK2, PIK3C2A, PCK2, HK2, CDK19, EPHB6, CSNK1G2, CDK12, WNK1, WHR1, PIK3R4, IP6K1, FYN, EIF2AK2, PIM2, F2RL1, MOK, CLCN3, MAPK7, TRIO, PIEZO1, PFKL, DRD4, ATM, CMPK1, CX3CR1, CXCR1, SBK1, CDK6, PRKCH, RIPK2, TPCN1, PLK3, IKBKG, AK3, PHKG2, DSTYK, RPS6KA1, AURKB, PKD2L1, MTOR, PRLHR, PSKH1, UHMK1, TRIB1, PKDCC, FCSK, GPR68, MYLK, CLCC1, GPR135, KCNK12, MAP3K11, PRKCE, CNGB1, MAPKAPK5, KCNMB1, PANK3, TRIB3, ETNK1, TMEM37, KCNG1, TRPM7, CXCR2, PDK3, TAOK3, ITPR3, AAK1, MAST4, PIK3R1, CLIC4, CACNA1H, PASK, TBXA2R, CKMT1A, ABL2, KCNK5, DYRK2, HK1, PAK4, TRIB2, FGFR2, ADRA1A, SGK3, PKD2, GABRE, XCR1, MKNK2, MAP3K3, EIF2AK1, NEK9, MAP3K8, MAPK1, CSNK1E, PDIK1L, NME2, CDKL3, SRPK1, SIK3, NAGK, CDK5, PBK, PANK4, PINK1, TACR2, TMC6, GRK5, KCNK15, PRKCZ, DDR1, STK39, GPR152, PAK1, JAK3, OR7E24, TP53RK, ANO6, CACNA1C, PRKRA, PIK3CB, PAK2, SRPK2, KCNMA1, ALPK1, DCK, CLCN5, CDK2, CLK1, PRKAG1, ZAP70, P2RX2, CDK14, ERBB2, MAPK11, VRK1, PIP5K1C, RIOK1, PIP4K2C, RPS6KA3, KCNIP3, MAP2K7, OR5L2, AK4, TAF1, TK1, PIK3CA, UTS2R, PDK4, TTBK2, DYRK1B, CLK3, P2RX5, KCNC3, CDC42BPA, DGKQ, FES, TYRO3, CDK11B, ITPR2, CDK4, TAB1, FGFR1, PRKD2, PIKFYVE, GPRC5B, CHEK2, PKN1, KCNQ1, ILK, PTGER4, LRRC26, PAN3, SLC26A6, CACNG6, CLK2, CALHM2, GPR162, SMG1, TRPC6, MAP3K5, GALR3, AXL, STK24, PDK1, BEST3, TPCN2, PKN3, CCR1, IP6K2, CSNK2B, GIPR, TMEM63B, PRKACB, CCR2, HCK, CAMK2G, MRGPRG, PRKCI, CAMKK1, CHKB, AK2, FXYD5, GALK2, BRAF, ACVR2B, PKMYT1, TMC8, MYLK2, PIP4K2A, LTB4R2, CCR7, MAPK13, TNK1, SPHK2, CDK10, FXYD3, PIP4K2B, GRK6, FZD5, SSTR3, BMPR1A, NME1, PRP4K, GPR150, ADCK5, MAP3K7, PRKACA, SBK2, PRKCD, PIEZO2, PIK3C3, GSK3A, JAK1, PGK1, ROCK2, CELSR2, TAS2R30, CCR6, IRAK2, CLCN7, HCAR3, ADK, GPR119, GALK1, STK40, CACNG7, ITPKB, OBSCN, LIMK2, FFAR2, SYK, CATSPER2, TAS1R3, RPS6KB1, PRKCA, P2RX7, CDC42BPB, KCNJ2, GRIN2A, STK11, VRK3, S1PR2, C3AR1, NEK6, OXER1, P2RX4, SPEG, MAST2, PRPS1L1, PTAFR, CYBB, RNASEL, CSNK1G1, LMTK1, STRADA, DGKA, LATS2, MLKL, RBKS, CDK1, RPS6KA5, ROCK1, CDC7, OPN3, BTK, FZD9, ITPKC, MAP3K4, SPHK1, DAPK3, FASTK, SCN3A, SMO, LMTK3, PRKD3, CELSR3, MAP4K4, RRH, CCR10, DTYMK, TAOK1, CACNA2D4, TLK2, TMEM63C, TAAR5, SHPK, GUK1, CSNK1G3, CDK7, STK25, LPAR6, MVK, CXCR4, PXK, P2RY8, EIF2AK3, OXSR1, PI4KB, NME4, CSNK2A2, ULK2, CACNB3, CERK, ARAF, ORAI1, UCKL1, ABL1, PANX2, STK10, RPS6KA2, CLK4, FZD2, SCNN1D, CSK, RPS6KC1, PFKFB2, SCYL2, CLIC2, GPR39, PIK3CG, UCK1, EPHA4, RYK, PFKM, TPRA1, BUB1B, MAST1, MAP3K13, ADRB2, FPR1, LYN, NEK4, ADRA2C, NME6, LPAR1, EEF2K, CKB, UCK2, MAP3K6, TYK2, MAP4K5, INSR, LGR6, CSF1R, NLK, MAP3K2, TRPM2, HCRTR1, NPR1, CLCN2, NRBP1, MUSK, SRC, GSK3B, PIK3CD, RPS6KA4, CRHR1, GPR161, KCND3, MAPK3, ATR, TBK1, EPHB2, ULK3, STK3, PRKCB, MAP3K1, ACVR1, CLCN6, MAP3K14, PI4K2A, DAPK2, NADK, GPR160, PIK3C2B, IKBKB, MAPK9, CLIC1, BLK, GPR35, DMPK, CHKA, FN3KRP, TTYH3, MC1R, TMC4, AURKA, HCN2, MAPK6, KCNH3, CDK3, PEAK1, NME3, OR2H1, PIM1, MASTL, TRPV2, TTYH1, RIOK2, DGUOK, MAP2K6, STK17B, PRKX, ADPGK, MAP2K3, LCK, NPR2, PKN2, TRPV1, MST1R, DYRK4, NUAK2, F2RL3, EFNA1, CASK, PLK2, CDK11A, CAMKK2, PDPK1, AKT1, CSNK1A1L, DYRK1A, IGF1R, MAPKAPK3, MAP2K1, MAST3, LIMK1, PTK7, MARK3, CSNK2A1, ERBB3, HCN3, HIPK2, ALPK3, GK, PHKA2, WEE1, CLIC5, OR10H2, TSSK3, ITPR1, MAP2K4, CHUK, GPR25, PDK2, GPR146, AK1, MOS, WNK4, PIM3, SCYL1, TMEM38A, MAP2K2, LPAR2, STK32C
Column: Table1.xlsx-S10_E8-Symbol

Genes (683): SLC26A6, CSNK2B, FXYD6, PI4KA, ACVR1B, PRKAA1, PTK2B, CXCR3, STK10, OR2T12, CXCR2, BUB1, TAOK2, MOS, CMKLR1, FZD3, MAPKAPK5, PTAFR, NRBP2, CKB, PI4KB, RPS6KA2, PRKCZ, MOK, HK1, CDK4, PIM1, STK38L, MYO3B, GPER1, KCNJ4, PRKAG1, ADGRG1, UHMK1, MAP3K6, P2RX4, ADRA2A, GALK2, KCNH6, GRM2, EPHB6, DRD3, CDC42BPA, MAP2K7, CDK7, OR13C9, ADCK5, MAP4K4, PIK3R1, RYR1, GPR156, TEK, GPRC5C, NME2, GLYCTK, MAPK7, NEK6, ADORA1, PAK1, PDXK, SPHK1, PTGFR, FPR1, GAK, CXCR5, FES, CSNK1A1, IGF1R, PIP4K2C, TMEM38B, PRKCQ, DRD4, SRPK2, STK26, PRKDC, FFAR3, AVPR2, BMPR2, AK3, PAK2, CSNK1D, SLK, PXK, CLCN3, ABL1, CLIC1, LMTK1, CLCC1, TK2, SCYL2, MAP4K1, PDIK1L, OR56B1, ADGRG3, LPAR1, MAP3K5, STK40, CNGB1, NEK7, ADGRL1, PANK4, MAP3K12, HVCN1, P2RX7, CLK1, MTOR, DAPK1, TAOK1, MKNK1, KCNMB2, GPR162, PRP4K, MAPK13, ADORA2B, P2RY13, NME1, TTYH2, SBK1, CSNK2A2, TPK1, HCK, CCR6, VRK1, MKNK2, KCNK6, RPS6KB1, FER, IRAK1, KCNJ2, EPHA8, DCK, SRPK1, GPRC5B, MAP2K2, RAF1, DCLK1, GPHRB, PIP5K1B, NAGK, F2R, NEK8, ITPK1, CERK, PRKCI, GK, PKM, AK5, DGUOK, GPR84, BEST3, ROCK1, AK2, PFKM, NRBP1, HCN4, KCNJ15, KALRN, PIK3CA, CHRNA5, TESK1, CACNA2D2, TK1, DYRK4, DYRK1A, SGK3, CDK17, CSF1R, GPR183, C5AR2, BRSK1, EFNA1, MAP3K1, GUK1, FN3KRP, KCNMB4, MERTK, PFKFB2, CDK13, PSTK, TP53RK, KCNH2, GSK3B, P2RY2, CMPK1, CACNB1, ADGRB1, CDK19, STK3, LGR6, PIEZO2, PANK2, CDK9, MAP4K3, OR10AD1, PTH2R, DAPK2, MCOLN1, OR52N5, OR4K15, DYRK1B, GPR55, ORAI1, GPR68, LCK, SCYL3, EIF2AK2, WHR1, TAS2R41, RPS6KA3, GPR141, CLK4, PRKCA, IP6K1, MLKL, CHEK2, AK4, TMEM63B, KCNMA1, CACNB4, EIF2AK3, HK2, ETNK1, P2RY10, SGK1, MAK, CALHM2, UCK2, NME3, GPR65, ULK2, ADRA2B, FLT3, DGKQ, IRAK2, ACKR2, CAMK2G, JAK3, NME6, WNK1, OXSR1, OR11H1, AK6, P2RY6, PIK3C2A, PI4K2A, NLK, GPBAR1, GPR132, AKT3, OXTR, CHEK1, NUAK2, IDNK, TBK1, PRPS2, KCNK3, DGKA, RIPK4, CMPK2, PANX2, TYK2, MATK, MARK3, BMX, STK24, STK35, CAMK1, TMC4, ATM, CCR2, CLIC4, MAPK1, GALK1, TAOK3, FGGY, PIEZO1, P2RX1, PIK3CB, JAK1, EIF2AK1, VRK2, CCR9, MAPKAPK3, PTGER2, F2RL3, AKT1, VRK3, RPS6KB2, ADGRE1, CSNK1E, STRADB, PIK3C3, CX3CR1, CELSR3, GPR18, S1PR4, CDK20, MAPK8, ITPKB, C3AR1, PANX1, CAMK1G, EPHA10, P2RY14, CCR7, YES1, HRH2, GPR34, TRIB2, LMTK2, AK1, CACNG6, CHRNA2, ADCK1, RNASEL, KCNJ16, SRC, BRAF, CDKL1, EPHB2, OR2W3, STK16, TNIK, RPS6KC1, CDK12, CHKA, TLK1, BEST1, ADRB2, TPCN2, STK11, FGR, SIK3, KCNJ10, CLCN6, PRKACA, KCNK13, MAP3K4, OR52K2, FYN, PAK4, PLLP, CYBB, BLK, ADPGK, ROR1, ADORA3, ADGRG5, FFAR2, DSTYK, SPEG, TMEM38A, JAK2, PFKFB3, ILK, FZD5, PKMYT1, DDR1, CCR4, TMC5, SSTR2, EIF2AK4, KCNG1, SCN3A, S1PR1, TEC, BTK, GPR19, QRFPR, PTGDR, CXCR6, MCHR2, PTGER4, KCNK4, CSNK1G2, PRPS1, CSNK1G3, ADGRE3, HIPK1, GPR146, ANO6, GRIN2A, FZD2, KCND1, CAMK1D, ARAF, MCU, MAPK3, CACNB3, BMP2K, LPAR3, KCNMB3, MCOLN2, CCRL2, KCNAB2, GPR160, CYSLTR1, HCAR3, EPHA4, CNR1, TMC8, PFKL, PRKRA, RYK, ERBB2, CACNA2D3, ADGRE5, MELK, TRIB1, STK36, LATS2, KCNH3, PRKCD, BCKDK, MAP2K1, PRKAB1, CDK5, PKN1, PIK3CD, S1PR5, MAP2K3, ZAP70, BEST4, STK39, RIPK3, GPR35, WNK3, TXK, ITPR2, DAPK3, TRIO, ULK1, PIM2, CXCR1, CATSPER1, PRKCE, STK38, KCNIP3, MAP2K5, HTR1E, CHRNB1, VIPR1, PDK2, CCR3, NMRK1, TRIB3, ACVR1, TRPM6, PIK3R4, EPHB4, SCYL1, KCNK12, GPR27, CASK, STK17A, P2RY1, FXYD5, MAP2K4, UCK1, IP6K2, RIPK1, RPS6KA4, PIK3CG, CCR5, SYK, ITPR3, GK5, SNRK, AURKA, NRK, KCNMB1, CDK14, MAPK14, RIOK2, EPHB1, GRK5, CXCR4, OR2AG1, PDK3, MCOLN3, S1PR3, NADK2, CDC7, VN1R2, ACKR3, NTSR1, PHKA2, MAPK6, EEF2K, TESK2, CCR10, CHUK, DYRK3, FCSK, PCK2, MAP3K7, CLCN7, TTK, MAP3K14, IRAK4, C5AR1, OR2T6, PIM3, PAN3, ROCK2, LTB4R, CAMK2B, PINK1, ACVRL1, LPAR6, NEK2, MAPKAPK2, DYRK2, CACNA1S, KIT, FZD7, ADORA2A, TRPV2, TACR3, OR2A14, CDK11A, PKD2L1, ITPR1, F2RL1, KCNH8, MAP4K5, OR2B2, SHPK, OR5AS1, PDK4, COQ8A, KSR2, PIP5K1A, PKD2, CLCN2, PTGIR, RIOK1, MAPK11, WEE1, ADCK2, TAF1, CLK3, RET, P2RX5, PANK3, OXER1, PDPK1, HIPK2, TBCK, ITPKC, PGK1, ITPKA, NUAK1, GRIN3A, FZD1, LPAR5, PFKP, KISS1R, TNK2, CDK10, RIOK3, TTYH3, SPHK2, AAK1, CDK2, MAPK9, CSK, PIP4K2B, IKBKB, TBXA2R, RIPK2, MET, CHRNA10, PHKG2, PLK4, OPN3, ACVR2A, STK4, CAMK2D, NEK10, MAP4K2, CCR8, CDKL3, LPAR2, TGFBR2, KCNE3, MAP3K8, MC1R, PIP5K1C, RPS6KA1, NPY5R, TMC6, KCNE1, GRK2, OR9A4, PTK2, PDGFRB, MAST3, NEK1, LRRK2, IKBKE, COQ8B, RPS6KA5, TAB1, TMEM63A, SMG1, OPRL1, GPR137, GRK6, ULK3, LIMK2, SIK1, ADK, MARK2, FASTK, PRKCH, RBKS, EPHA1, HKDC1, HK3, PKN2, IKBKG, CDK1, LRRC26, BMPR1A, KCNG4, CACNA1I, CMKLR2, LYN, GABRE, HCAR2, ALPK1, PRKCB, MAST4, SCN9A, CLIC2, NADK, CACNA2D4, CLIC3, P2RY12, LRRK1, CSNK2A1, MASTL, CACNA1E, FPR2, TLK2, P2RY11, PTGDR2, PIP4K2A, ITK, CDK6, PRKACB, EPHA3, KCNN4, MYLK, CRHR1, PRKD2, CHKB, MAP3K3, SUCNR1, ACKR1, STK17B, NME4, UCKL1, IRAK3, PIK3C2B, P2RY8, CAMKK2, MAP3K11, CSNK1G1, PASK, HIPK3, AURKB, OR10J1, KCNK7, PRKX, HRH1, STK25, CAMK4, NMUR1, NEK3, STRADA, CCR1
Column: Table1.xlsx-S10_E9-Symbol

Genes (1285): BEST3, KCNK16, DYRK3, OR7C1, OR2T12, KCNK10, P2RX1, OR6S1, ITPR2, CSF1R, DAPK2, RGR, LHCGR, PDGFRB, PTK6, GRIK3, NTRK2, MAPKAPK3, F2RL2, BDKRB1, CIT, CLK3, PDGFRA, ACVR1, PTK2, LYN, OR4K14, GRIK2, CLCA1, HCRTR1, NEK4, CACNA1B, OR1G1, ATR, SPEG, MAPK11, GPR88, TBXA2R, KCNC4, TAOK1, CASR, TAS2R3, PHKA1, TAS2R39, MAST1, EPHA2, OR4A5, RIPK2, MAP4K3, RPS6KA3, PRPS1, CKB, CAMKV, GPR153, ADRA1B, MLKL, GAK, STK32B, LATS1, OR52E5, OR51F1, OR10H3, CALCR, OR2M2, BTK, OR6K3, CHRNA10, FGR, OR8B4, SLC26A1, CLIC4, RIOK1, GABRR2, OR13C8, KCNN4, GPR52, OXER1, TEK, FLT3, CHEK2, DGUOK, OR4N5, IP6K3, PLLP, TAS2R38, OR5AK2, MAP4K4, ITK, ROR2, EPHB2, OR6F1, PKD2L2, MYLK3, OR51E2, CMKLR2, DYRK2, MAPK15, TRPC1, PRKCA, JAK1, GRIA3, NEK11, HRH4, GRID1, PIP5K1B, KCNK7, PAK1, VN1R5, NEK9, NRK, CALCRL, JAK2, PRKCE, TYRO3, P2RY10, GPR18, CCKBR, GABRG3, NUAK1, TRPC5, CHRNA3, GABRB1, KCNJ1, GABRE, ZACN, MAP3K3, PKD1L3, CHRND, GABRD, ULK4, TTN, MAP3K9, IKBKE, PGK2, NEK1, PHKG2, CLCN1, PANK2, KCNA4, OR10G9, MTNR1B, CKMT2, STK3, PANX2, OR2M7, OR13D1, LIMK1, AGTR2, PDK4, HTR3E, HIPK2, PKD1L2, SCN4A, TRPM7, OR8A1, PROKR1, FGFR1, KCND2, OPRM1, PTH2R, WNK2, KCNK13, GABRA4, FYN, MAS1, CHRNA1, CNGA3, SCNN1D, FN3KRP, GSK3A, PGK1, P2RX7, ADCK2, CLCN2, ERBB2, STK31, TIE1, CHRM5, KCNAB2, MCOLN2, HIPK1, PI4KB, FZD3, CACNG3, HKDC1, LPAR6, OR2H2, ALPK2, AURKB, GPR65, GLP2R, BRSK1, MRGPRX2, CDK13, TGFBR1, KCNH1, FSHR, CLIC5, TNK2, CAMK2A, NAGK, SSTR2, TXK, ETNK1, CHEK1, TAB1, CYBB, CAMK4, IRAK2, MAPK12, GRK7, PFKFB3, OR1E1, DDR2, KCNG3, LCK, FGGY, ANO2, JAK3, GPR35, TRPM8, BMX, NME3, KCNA6, YES1, EPHA6, CACNG8, CDK15, GABRA6, MAP3K12, ACVR2B, ADCK5, CDC7, STRADA, LRRC52, FXYD5, GIPR, GPR55, LGR4, PRKD1, ADORA1, GK3, OXSR1, MAPK6, CHRM3, SCNN1B, P2RX3, GUCY2D, OR13H1, SGK2, KSR2, KCNA3, CAMK2G, OR1S2, WNK4, OR10H1, TAAR8, P2RY11, SCNN1G, HK3, RIOK3, PFKFB1, PBK, OR52W1, OR13C2, OR52K2, MASTL, MAP3K2, OR3A3, MAP3K7, KCNMB4, PXK, HTR7, CACNB1, SIK3, WHR1, PRKCI, GPR45, GALK1, KCNC2, OR4X1, LPAR5, SRPK2, DRD4, OR10V1, TAS2R20, INSR, GPRC5B, SCN1B, TRPC6, OR1B1, PIK3CD, MYO3A, OR1A1, S1PR1, CHUK, FXYD3, KHK, OR2W1, TMEM38A, GRIK4, CHRM4, OR4C3, VRK2, OR3A1, OR52L1, MAP2K1, GRID2, PTK2B, OPRK1, PHKG1, OR4D10, GPR27, ALK, TRHR, CCR7, GUCY2F, PTGER1, DSTYK, GPR78, OR6V1, OR2AK2, SGK1, GPR17, OR1I1, KCNIP3, CYSLTR2, MC2R, CACNB3, CLK2, CACNA2D1, CCRL2, TK2, RPS6KL1, MVK, OR3A2, DYRK1A, TSSK4, ADORA2B, PIP5K1C, PANK3, TPCN1, HTR1D, OBSCN, PDXK, CDK3, PRKG2, KCNJ4, CDK16, ABL1, LTB4R2, OR1D2, OR5AR1, CHRNA4, NEK3, CACNG6, GSK3B, HIPK4, TMC1, OR51D1, CYSLTR1, SRPK3, PDPK1, TACR2, DRD1, ITPKB, EIF2AK3, GABRG2, PLK3, P2RY4, CDC42BPA, CDK18, OR1N2, DRD3, GRIN1, FFAR3, TGFBR2, GRM8, ADORA2A, OR10G7, AK5, FXYD4, PIP4K2C, CDK17, AVPR1A, FCSK, OR51A4, OR2L3, SCTR, CDK1, KCNJ12, OR5B21, STK16, SCN2B, EPHA4, NME5, CCR2, TAS2R13, APLNR, GPR158, OR4A15, OR2D2, NPY2R, NALCN, ERBB4, PRKCZ, KCNH3, EPHA5, TEX14, SIK1, CSNK2A2, GUCY2C, GPR37L1, AVPR2, OR2K2, CSNK2A1, TEC, IRAK1, KCNV1, EPHB4, ROCK2, PKMYT1, CDK20, PTGDR, TRPV6, STK24, KCNE1, PRKD2, KCNK15, PLK4, GPR183, FZD1, NEK10, OR1S1, OR1J1, GPRC5C, NRBP1, KCNJ14, IP6K1, OR5V1, OR5L2, PI4KA, WNK3, NLK, SMO, GRIN2C, OR2AT4, IRAK3, PANX3, CCR4, NTRK1, PLK1, TAS2R9, IGF1R, FXYD1, GPR75, TPK1, MARK2, OR56B1, ADORA3, ADCK1, GALR1, KCNAB3, TAS2R60, MERTK, CLK4, KCNK4, OR2H1, OR11L1, CMKLR1, KCNK3, KCNB2, NME4, OR10A3, GRM7, GPRC6A, OR5W2, ITPR1, SCN3A, VIPR1, NPFFR1, OR6B1, SCN7A, GPR150, MAP3K13, GLYCTK, OR7A17, CXCR5, PRKX, EPHA1, RNASEL, CACNG5, P2RY6, GPRC5D, PKD1L1, SCN10A, PKDREJ, KCNIP4, STYK1, PHKA2, GABRB3, GABRA1, MUSK, PTAFR, RIPK1, GRIN2B, PIP4K2A, BUB1, MCOLN3, OR6T1, BUB1B, KCNT2, CDK7, OR2L8, TTK, OR10S1, EIF2AK4, NMUR1, MET, KCNQ1, OR4C11, STK38L, VN1R2, MAST4, PASK, ROR1, OR4D5, CACNA1C, STK40, VN1R3, FLT4, OR51I1, CSNK1E, CACNA1E, OPN3, C5AR1, KCNS2, PTGER3, OR5P2, TRPC7, HCN1, GRK5, LPAR2, TAS2R50, MELK, PINK1, PANK4, GPR179, NTSR1, EIF2AK2, DCK, MCHR2, PRKACB, HCN3, PRKACG, GPR156, CXCR4, STK39, OR51B6, OR10T2, SRPK1, KCNQ5, OR5L1, MRGPRX3, HRH2, GPR62, OR4C12, MAP2K3, HTR3C, KCNF1, TAF1, CDK19, OR7G2, GPR22, HIPK3, TAS2R19, OR5T2, EIF2AK1, GPR83, HTR1F, RXFP4, GRM5, TPCN2, KISS1R, GLRA1, ULK3, DYRK1B, DGKH, TAS2R1, GPR61, TRPM5, NPR2, TMC8, CDK5, GPR143, CLCN3, CCR1, FPR2, ACVRL1, TAS1R2, CHRNA2, KCNH2, GPR82, GPR15, RPS6KC1, PDK1, OR8D2, MAP2K4, OR10K1, GRPR, NEK7, KALRN, WEE1, GPR68, GRM3, GPR107, OR6Q1, CXCR3, FES, PIM1, GPR137, CHRNG, BMPR1A, KCNA5, BMP2K, DCLK2, GLRA2, HRH1, CKM, KCNG1, KCNQ3, VIPR2, NME2, OR6C3, PRKCG, MAP2K7, CDK10, P2RX2, S1PR4, S1PR2, TSSK1B, OR51G2, LPAR3, GRIA1, SCN2A, TNNI3K, GK2, CATSPER2, OR5K1, OR2L2, OR51I2, IKBKG, LATS2, HTR1B, CACNG7, OR9Q2, TMC6, GRIA2, TACR3, TAAR5, CCR6, CSNK1A1, GPR84, OR5AS1, RPS6KB2, KCNA2, PDIK1L, CSNK1G3, DRD2, GABRP, TMEM38B, RPS6KA2, ADRA2B, STK35, CNGA1, GABRA3, OR2B11, LIMK2, EEF2K, KCNJ13, OR56A3, GPRC5A, LPAR4, CXCR6, CACNA1A, PKD2, GABRR1, FPR3, OR4X2, GABBR2, TTYH2, KCNH5, RBKS, FFAR1, TRPV1, SCN4B, TRPM3, GPR135, FXYD6, ADRA1D, TRIB3, HTR2A, TRPM2, MAPK9, CACNA2D2, RIPK3, OR10K2, CLCN6, MAP4K5, SCN11A, ERN1, DCLK1, ADRA1A, TAS2R10, KCNH7, KCNE3, CERK, GRM1, NPR1, ADPGK, ADK, KCNJ2, CACNG1, KCNJ8, MYLK, SCYL3, RPS6KA5, PIM2, CASK, CAMK2B, KCNJ16, CNR1, STK17B, GLRA3, KCNK5, FGFR3, GPR37, OR2V2, PFKFB2, PDK3, MAP3K4, AK3, OR52B6, TAS2R31, MCHR1, F2RL1, TBCK, OR11A1, NME1, PFKL, SNRK, GALK2, OPN1SW, ROCK1, QRFPR, TNIK, GRIK5, GABRG1, PIK3C3, GLRB, SSTR1, ACVR1B, ORAI1, CHRM1, TRIB2, ADRA2C, PDK2, KCNIP1, GPBAR1, MAST2, KDR, GPR25, TAS2R5, DAPK1, TRPM6, GPR21, EFNA1, RPS6KB1, MAPK1, NEK8, OR52M1, ITPKA, PFKM, HTR2C, OR9G4, STK17A, MLC1, CACNA2D4, TAOK3, MRGPRX1, MST1R, MAPK14, OR7G3, EDNRB, PRKCD, SLK, GALR2, CSNK1A1L, FER, OR2L13, FPR1, OR1A2, KCNN1, PAK3, PAK4, STK25, TTYH1, CAMKK1, KCNH4, GPR173, UHMK1, PLK2, SSTR3, TAS1R1, P2RY12, OR10H4, OR4D2, HVCN1, GALR3, PRKRA, CCR9, OR6N1, GPR160, KCND1, OR1F1, VN1R1, TMEM63A, SUCNR1, OR5AU1, OR2M4, INSRR, OR13C3, KCNIP2, OR5AP2, OR10AD1, FZD2, FXYD7, CACNA1D, MAPK7, GRIK1, CLK1, BEST2, GK5, MRGPRF, OR12D2, OR56A4, PRKDC, GPR3, SIK2, OR5B12, MAP3K10, MYO3B, MAP3K11, KCNV2, GABRQ, DMPK, ABL2, GABRB2, HUNK, TAS2R16, HTR6, OR2A12, MAP2K6, CLCN7, EGFR, EPHA10, OR5AN1, CLCNKB, CLIC3, P2RY13, CACNG4, OR8B8, TLK2, SCN3B, CDK8, TAS2R7, CELSR1, OR6K6, CMPK1, DGKA, CACNB4, TRPV4, GPR50, SHPK, P2RX5, MKNK2, F2RL3, GABRA2, RHO, STK33, AKT2, HTR1A, ROS1, AXL, CLCNKA, TRPV2, GRK6, OR12D3, PANX1, MTNR1A, PKD2L1, CSNK1D, CHRNB3, CDC42BPB, TRPC3, CHRNA6, KCNK2, EDNRA, FZD7, MC1R, SCNN1A, OR1C1, PAN3, MARK1, MRGPRX4, GPR141, ULK2, NMUR2, NMBR, TSSK6, TRPV3, TLK1, HK1, KCNMB1, BRSK2, GPR32, OR8I2, OR8S1, MAP3K6, HTR5A, PRKCQ, GPR63, FZD9, OR8J1, MAP3K15, TTYH3, GK, FFAR2, PI4K2A, GPR151, OR6C2, RRH, CNR2, RXFP1, UCK1, GPR6, CHKA, GPR174, RYR2, OR8K3, OR2S2, LGR6, P2RX4, FASTK, SCYL1, PIK3R4, KCNS1, DYRK4, KCNB1, PIK3C2B, CLIC1, GRIA4, NUAK2, NPY1R, BCKDK, ERBB3, TAOK2, HTR3D, KCNC3, DAPK3, IP6K2, OR13A1, NRBP2, BLK, OPRL1, OR52R1, GPR101, KIT, SLC26A6, ZAP70, FZD10, OR2B6, MAPKAPK2, STK38, TRPC4, CDKL3, CACNA1F, KCNK12, GPR161, EPHA7, IKBKB, GNRHR, P2RX6, CELSR2, RET, SCN5A, TAS2R41, PTGIR, HRH3, PRKAG1, CDK6, LMTK2, C3AR1, KCNA1, IPMK, MC5R, CSNK2B, MAPKAPK5, CRHR1, CFTR, NEK6, RAF1, AKT1, ITPKC, HTR1E, TBK1, MAPK8, OR52N2, MAS1L, GPR4, TAS2R14, RYK, BRS3, CDK9, SCN8A, MLNR, BMPR2, VRK3, FZD5, MAP3K14, MATK, FZD8, GPR152, BEST4, TAS2R40, OR5P3, GRIN2A, OPN5, OR5M11, UCK2, CSNK1G2, MAPK4, PSKH2, ULK1, CDC42BPG, VRK1, HTR3A, CDK12, PCK1, BDKRB2, TRPM4, GRK4, RPS6KA4, ANKK1, PTK7, PRP4K, GPR26, PRPS2, OR7A5, TRPM1, AAK1, RPS6KA6, KCNC1, TNK1, P2RY2, PRKAB1, TMC5, F2R, ERN2, TESK2, PAK2, PIK3CG, ADRB1, PTGFR, STK11, GPR171, KCNG4, CATSPER1, TRIO, PRKG1, MAK, SPHK2, CACNA1H, PIK3R1, CSK, GPR87, CACNB2, PSKH1, TRPV5, PKN2, NEK5, CXCR2, SRC, SGK3, CHRNB1, OR51S1, GHRHR, UCKL1, CACNA1I, OR10Q1, AURKC, MINK1, TYK2, KCND3, FN3K, ADCYAP1R1, OR52B4, KCNMA1, CDK14, UTS2R, CCKAR, KCNQ2, OR52J3, AKT3, GUK1, PIK3C2A, OR2Z1, OR52D1, SPHK1, CSNK1G1, EPHB3, AK2, CNGB3, OR10G8, PIKFYVE, PSTK, OR2A14, KCNS3, CAMK1G, HCN4, PCK2, CDK4, XCR1, NTSR2, OR13C5, OR9A4, CHRNA5, TSSK2, PNCK, BMPR1B, STK4, CNGA2, MAP2K5, OR7D4, HCN2, TESK1, GPR142, OR10W1, MAP2K2, FRK, OR5I1, HTR4, CHRNB2, WNK1, PIP5K1A, KCNQ4, CAMK2D, CLCA2, CACNA1S, OR1L3, TAAR1, TSSK3, KCNA10, STK32C, ARAF, KCNK6, CLCA4, ETNK2, P2RY1, CDKL2, GPR162, HTR3B, SMG1, RXFP3, RPS6KA1, XYLB, PRKCH, AGTR1, EPHA3, GRM4, PTH1R, HCK, GHSR, SCYL2, OR4K17, STK36, MTOR, PTGER2, MAP3K8, OR1L8, SRMS, OR52E8, NADK, LRRK1, CATSPER3, NEK2, KCNH6, PAK6, CDKL1, CLIC6, OR13F1, OPRD1, ADRB3, KCNJ15, ALPK3, PIK3CA, MAPK13, FGFR2, MAP4K2, CHRNA7, ITPR3, OR10G4, P2RY14, HK2, CACNG2, NPY5R, STRADB, ADRA2A, CLIC2, OR8G5, PRKCB, CCR3, CELSR3, OR9A2, RYR1, ITPK1, KCNMB2, KCNN3, OR6B3, TK1, OR52N1, KCNN2, GCK, GABBR1, FLT1, GPR176, PANK1, CHRNA9, CLCN4, AK1, CHRNE, TP53RK, HTR2B, TPRA1, KCNJ3, CAMK1D, AURKA, GRM6, KCNH8, SYK, NPFFR2, TMEM37, RYR3, GPR146, OR2F2, CLCC1, PRKACA, OXTR, LRRC55, TMC3, MAPK3, ACVR2A, PRKD3, TTBK2, CALHM2, CNGB1, FZD4, FGFR4, OXGR1, OR4D6, RIOK2, IRAK4, MYLK2, PKN3, CALHM1, CMPK2, OPN1LW, GPR157, GPR85, CAMK1, GPR34, NTRK3, AK4, STK32A, OR51B4
Column: Table1.xlsx-S10_E10-Symbol

Paper: PMC12318984 (part 3 of 6)
